Paper: PMC11410763
Source: Rummagene, which extracts columns of genes from supplementary tables. Genes are given as human symbols even where the study used another organism, and not in the table's order.

Column: Table1.docx-1-Gene
Genes (10): ENO1 GAPDH HK2 KAT2B LDHA NCOA3 PFKL PGK1 PKM SLC2A1
